Paper: PMC3032173
Gene lists read by software from the paper's tables and supplementary files (Rummagene). Names were converted to human gene symbols, whatever the organism studied; row order is not kept.

Column: v1.xml-Table_1-Gene
Genes (6): ACTC1, MYBPC3, MYL2, TNNI3, MYH7, TNNT2

Column: v1.xml-Table_2-Gene
Genes (6): ACTC1, TPM1, MYH7, TNNC1, TNNT2, TNNI3
